Gene lists read by software from the paper's tables and supplementary files (Rummagene). Names were converted to human gene symbols, whatever the organism studied; row order is not kept.

Genes (8): ASS1, TIPARP, WFS1, AGT, LRP4, TNS2, SALL1, ALDH9A1
Column: 41398_2017_44_MOESM2_ESM.docx-2-Gene
Caption: February 2017 and details of the data sets can be found in Supplementary Tables **S1**  Supplementary Tables

Paper: PMC5802590
